Paper: PMC7864902
Source: Rummagene, which extracts columns of genes from supplementary tables. Genes are given as human symbols even where the study used another organism, and not in the table's order.

Column: 41467_2021_21053_MOESM4_ESM.xlsx-Sheet-HGNC_Approved_Gene_Symbol
Caption: all known human MAGs according to OMIM and assessed their PPT content29,30 (Supplementary Data **1**)  Supplementary Data 1
Genes (693): KIFBP ASXL1 TRAPPC11 SEMA3E NEXMIF CTNNB1 UBE3A CPT2 ANK1 THOC6 ACSL4 ZIC1 SLC6A9 FIG4 MED17 FAN1 CDC45 CHD2 EXTL3 TAF13 CD96 EP300 ATP7A POGZ SCN9A SPTAN1 SBF1 HTRA2 MYCN MGME1 STT3A CYB5R3 DSTYK EIF2AK3 VLDLR TUBGCP4 KATNB1 GDF6 DCTN1 HAAO COG1 PTS VPS11 ATP5F1A SLC16A2 PPT1 POMT1 TUFM RNASET2 SLC39A14 ARHGAP31 IKBKG SOX11 SCN1A SCARF2 ERCC6L2 ATP6V0A2 DDX11 EPG5 SC5D TAF1 PARN PUS3 ATM NTRK2 EXOSC3 RAD50 SLC35A3 PALB2 B3GLCT ARFGEF2 PLEKHG2 MTFMT ALDH6A1 VPS13B RNF168 MECP2 DNAAF4 ATPAF2 PSAT1 ZNHIT3 NT5C2 MED25 ESCO2 TBX1 LARP7 CLCN4 PDHX DPAGT1 CIT KMT2B DOCK6 XRCC4 BLTP1 BCAP31 FAM111A VRK1 GTF2E2 TBC1D24 PAFAH1B1 TCF4 AP4M1 EPCAM DPM2 EHMT1 NANS CDKL5 TAF2 RBM28 COG7 PIGY ELOVL4 COX10 ERCC1 BCS1L NSMCE2 CTCF CLPP ALG9 RAD51 VIPAS39 FH MOCS2 FOXG1 RSPRY1 CEP135 COL1A1 PUF60 COG6 ADD3 SPTLC1 SLX4 SLC35A2 ASH1L PET100 MCOLN1 TPK1 KCNJ2 RARS1 CDT1 GPT2 RFT1 MPDU1 LAGE3 GNB1 CNNM2 WWOX TMEM70 CPAP ADAR BRCA2 KIF5A PRSS12 EMC1 ZNF335 NF1 FGF12 CKAP2L DLAT FANCE MASP1 FGFR1 SKI TRIP13 HSD17B4 SLC12A6 GRIN1 CLPB SASS6 MEMO1 PGAP3 SHH LINS1 MRPS22 TREX1 KAT6B POMK COA7 SLC25A20 GORAB SNAP29 RAG2 ERCC6 XRCC2 SIX3 TMCO1 PAX6 GFM1 RAD21 TUBA1A CDK13 GABRB2 PUS1 CTSD PTRH2 ADNP CRIPT PDHA1 CSNK2A1 TUBGCP6 DYNC1H1 SNRPN AP4B1 RPS19 TBC1D23 POMGNT1 PRMT7 ALG3 OCLN HNRNPH2 SEPSECS AMPD2 PMM2 RBPJ LARS1 FGF14 OGT RARS2 SMC1A CUL4B PDE4D TUBB2B IGF1 CNKSR2 CEP290 SMO BPTF STIL HCCS KIF1C FANCC ISCA1 ARID1B IGF1R TUBA8 ANKRD11 ORC1 FOXP2 SLC25A24 PSMD12 PPP1R15B VARS1 ZNF148 PQBP1 MYMK DDX3X FRMD4A ACTB POR PTPN11 ERCC8 RMND1 HMGCL SLC30A10 EFEMP2 DHCR7 ACADS SLC1A4 RAB3GAP2 GNAO1 AP4S1 SPR FGFR2 ARG1 RUSC2 ALPL KCNJ6 RAB18 PLPBP SLC6A8 SLC35A1 TUBB4A NDE1 EEF1A2 UPB1 FAM20C FASTKD2 INPP5K RPL10 MAPRE2 COPB2 PEX5 ROGDI ASPM TRAPPC12 TBL1XR1 IER3IP1 OSGEP SLC35C1 CASK SATB2 CFC1 PRKD1 RAB11B SSR4 MVK NBN PIGV LEMD3 TFAP2A CAMK2B DKC1 RELN FANCI TCOF1 DPYD RBBP8 RNASEH2B ADAT3 DYM COX15 TGIF1 VARS2 NGLY1 USP18 PHC1 CDK6 UBE3B SP110 AFF2 LIAS MOCS1 SLC25A22 KIF1A CEP57 COG2 FBXL4 SOX2 TMEM260 TECPR2 ANKLE2 PMP22 RAB3GAP1 GATA6 CEP152 GNPAT FKRP REN DYRK1A PHF6 SMARCE1 SMAD4 GRIN2A THOC2 PIEZO2 RPS23 TUBB EMG1 TBC1D20 SMARCB1 YME1L1 MYH3 TUBB3 EPHX1 CCDC88A DONSON SNRPB GRIN2D UNC80 COQ9 ATP6V1A AUTS2 ITPA ERCC3 ACE SLC9A6 SLC19A2 ZBTB18 EFTUD2 NIN GINS1 FANCA NAA10 GLI2 PAH WDR73 CHKB SIN3A SLC13A5 EBF3 IFT74 MTHFR SMARCA2 RET SLC2A1 LRP5 CREBBP SF3B4 KIF5C TXN2 COX20 MED13L ALG13 PHF8 MYO18B ZEB2 NSUN2 IARS1 TAT PPP2R1A CENPF SRCAP DPM1 FRAS1 FGFR3 MAD2L2 COA8 FTO PCNT MMACHC COX14 COX8A PYCR2 TERT ORC6 SHROOM4 MKS1 TELO2 TAF6 HDAC8 FLNA MSMO1 C2CD3 TBCE PCNA IFIH1 PCLO AFG2A SCN4A STAG1 KMT2A DCX PORCN KMT2D TBCD BRAT1 ERCC2 CBL SYNGAP1 NALCN OFD1 ERCC4 UBR1 AGA TWIST1 CAMK2A RNF113A RAC1 TACO1 ACD CARS2 KIF14 ASNS COX6B1 SERAC1 MTRR POC1A PTF1A ATR ARX TSEN2 RPS6KA3 LIPT2 PRKDC HACE1 PLAA FCN3 OTUD6B ATRX CDK5RAP2 ASPNAT NDN POLH DHTKD1 TRIO FARS2 PAK3 RTEL1 POLG RAG1 NHEJ1 MGAT2 LMNA SDHA PNPO TMTC3 DCPS MICU1 NDP INPP5E AIMP1 NIPBL UBA5 PIGA BUB1B BMP4 ZC4H2 AP3B2 NACC1 KCTD7 SETD5 SCO1 TSEN54 TSEN34 DNM1L MEF2C G6PC3 KCNT1 ERCC5 FREM1 TPRKB NUS1 COL4A1 POMT2 FOXL2 MAN1B1 PBX1 HIVEP2 CDC6 CHAMP1 RNASEH2C CLP1 KYNU SALL1 ACO2 GJA1 LIG4 SDHD PHGDH PGAP2 HPD TAPT1 RNASEH2A TRAPPC9 MCM4 L1CAM DHFR DIAPH1 MYT1L ARNT2 BRPF1 ELAC2 TMEM165 GLYCTK HCFC1 KIF11 DOLK IFT122 DPP6 KDM5C GBA1 KAT6A QDPR SCN2A STT3B ITGA3 DHCR24 BRF1 FAT4 TTI2 FAR1 SGPL1 ALG12 PRPH VPS33B SLC25A1 EDC3 SLC1A2 ALS2 SCN8A XPA ACSF3 HSPG2 DGUOK ZBTB16 PTDSS1 EIF2S3 MPC1 NSDHL ENTPD1 ALDH18A1 IFT140 NOP10 WDFY3 SMG9 ARSL CHD7 PSPH LONP1 TCTN2 HNRNPU TINF2 SOX3 CEP63 AP3B1 COL1A2 FBLN5 CWF19L1 CENPE MBD5 ACTG1 DSG1 HMGB3 RTTN SLC25A19 ORC4 GNAQ PEX7 IBA57 TP53RK GRIN2B MFSD2A SMC3 TUBG1 TRAIP COX7B GMPPB ALG1 SIL1 WDR62 RFWD3 BCL11A PLK4 PIGO FZD4 ARCN1 ST3GAL5 PTCH1 MBTPS2 TOE1 HSPD1 AGTR1 AGT KIF2A PAX3 JAM3 TSEN15 NEFH TRMT10A IQSEC2 KMT2C ACADSB FANCD2 BCOR VPS53 SAMHD1 PLP1 MTR DNAJC21 DNA2 ZIC2 KNL1 SDHAF1 CDCA7 MIPEP PYCR1 MPLKIP MEIS2 ARHGEF2 MCPH1 SLC16A1 DLD MRPS34 EMX2 PURA ETHE1 RLIM CERT1 STAMBP SMARCA4 OSTM1 DENND5A GATA1 CHMP1A MFF AARS1 PNKP ADSL SOD1 COG4 GMNN CHUK POLR1A PRUNE1 TANGO2 AP3D1 AP4E1 GAD1 TRPS1 D2HGDH NADK2 SON AAAS
